Source: Rummagene, which extracts columns of genes from supplementary tables. Genes are given as human symbols even where the study used another organism, and not in the table's order.

Genes (8): C3, CCDC85A, CYP20A1, HERC6, MDGA1, OASL, SH2D3C, VSTM2A
Column: viruses-18-00129.nxml-Table_1-Unnamed_0

Paper: PMC12846614
